Source: Rummagene, which extracts columns of genes from supplementary tables. Genes are given as human symbols even where the study used another organism, and not in the table's order.

Genes (27): ANKLE2, ATP6V1G1, ATP6V1A, ANAPC1, ATP5MF, ANAPC5, ATP1A1, ATP6V1E1, ATP2A2, ANAPC11, ABCF1, ARIH1, ATP6V0B, AQR, AHCTF1, ANAPC10, ANAPC2, ATP6V1B2, ARCN1, AKIRIN2, ACTL6A, ALG11, ATP6V0C, AARS1, ANAPC4, ATP6V1F, ABCE1
Column: jcav16p2800s1.pdf-0-Table_S1_The_genes_in_distinct_modules

Genes (30): BANF1, BUB1B, CDC123, BYSL, CDC23, CCT2, BRF2, CDC27, CCT5, CCT8, CDC20, BUB3, CDC16, CARS1, CCT6A, AURKB, BUD23, CACTIN, BANP, CCNK, CCT7, CDC45, BUD31, BRF1, CCNA2, CCT4, BIRC5, CDC37, CCT3, FSAF1
Column: jcav16p2800s1.pdf-1-AURKA

Genes (29): CDC7, CENPK, CHD4, CFAP298, CHAF1A, CHMP2A, CHEK1, CLTC, CDC6, CDCA8, CIAO3, CHMP6, CDC73, CDK9, CDK7, COPA, CHAF1B, CLNS1A, CNIH4, COPB2, CENATAC, CENPW, CDT1, CNOT3, CENPN, CDK1, CHERP, CKAP5, COPB1
Column: jcav16p2800s1.pdf-2-CDC5L

Genes (30): COPS2, DDX18, DAD1, DDB1, DDX41, CPSF3, CPSF1, DDX47, DDX20, DDX46, DCTN5, COPS6, CPSF2, DDX49, CRCP, CTDP1, CTCF, DDX10, DDX3X, CPSF4, CPSF6, DDX42, COPS5, DBR1, CWC22, CSE1L, COPS8, DARS1, COPZ1, CRNKL1
Column: jcav16p2800s1.pdf-3-COPG1

Genes (30): DHX16, EEF1G, DNM2, DNAJC8, DONSON, DYNC1H1, EEF2, EIF2B3, EIF1AX, EEF2KMT, EIF2S1, DHDDS, ECD, EIF2B4, DTYMK, DDX56, EIF2B5, EFTUD2, DNAJC17, DHX15, DTL, EIF2B2, EIF1AD, DHX8, EIF2B1, DHX37, DYNC1I2, DUT, DYNLRB1, EEF1A1
Column: jcav16p2800s1.pdf-4-DDX54

Genes (30): FBXO5, EIF4A3, ERH, ERCC3, EPRS1, GARS1, EXOSC6, FARSB, EIF3G, FBL, EIF3B, EIF3D, ETF1, EXOSC4, ELOB, EIF4E, EIF3F, EIF6, EIF3I, FAU, ELOC, FARSA, ESPL1, FTSJ3, ESS2, EIF5, EIF2S3, FCF1, FIP1L1, EIF3A
Column: jcav16p2800s1.pdf-5-EIF2S2

Genes (30): H2BC4, GTF2F2, GTF2E2, HARS1, H2AC16, H2AC17, H3C13, GGTLC2, GTF2A2, GNL3, GPN1, GTPBP4, H2BC5, GTF2H1, GINS2, GTF2B, GTF2E1, GNL2, H2BC15, H2AC12, GPN2, H2BC11, GRPEL1, GPN3, GEMIN5, GPS1, GINS4, GINS1, GSPT1, H2BC6
Column: jcav16p2800s1.pdf-6-GBF1

Genes (30): HMGCS1, HNRNPC, ISY1, HCFC1, HAUS5, IARS1, IGBP1, ISCU, IFITM3, HAUS8, HSPD1, HNRNPK, HEATR1, HAUS7, IMP3, IK, HSPA5, INTS4, HAUS3, HNRNPL, INTS11, HAUS6, INTS1, INTS3, INTS8, HINFP, INTS9, HSPE1, INCENP, HSPA9
Column: jcav16p2800s1.pdf-7-HAUS1

Genes (23): KRR1, MCM2, MAT2A, MASTL, MCM3, KAT8, MARS1, LTO1, MCM4, LONP1, MCM5, LRR1, KIN, KIF23, KPNB1, LARS1, LUC7L3, LCE5A, MAK16, KRT8, KARS1, KIF11, MAD2L1
Column: jcav16p2800s1.pdf-8-KANSL3

Genes (30): NDC80, NCAPG, NCAPD2, NAA50, MED14, MED28, MED11, MZT1, MED4, NCBP1, MED8, MCM7, MTREX, NCBP2, NACA, MED6, NAPA, MED30, MED20, MPHOSPH10, MEPCE, NARS1, NEDD1, MDN1, MMS22L, NEDD8, MFAP1, MTBP, MED22, MYC
Column: jcav16p2800s1.pdf-9-MCM6

Genes (30): NIFK, NOP16, NOL6, NVL, NUP214, ORC6, NUDT21, NOP58, NXF1, NUP85, NUP133, NOP56, NSF, NLE1, NUF2, NIP7, NOL10, NUP93, NUP205, NPLOC4, NRF1, PABPN1, ORC1, PAFAH1B1, NUP88, NUS1, NUTF2, NUP160, NSA2, PAM16
Column: jcav16p2800s1.pdf-10-NFS1

Genes (30): PMF1, POLR2D, POLD3, PMPCB, POLR1B, PFDN6, POLR2B, POLE2, PDCD11, PDRG1, PHAX, POLR1C, PHB2, POLE, POLA2, PFDN2, POLD1, POLR1F, POLR1A, POLR2F, POLR2E, PHF5A, POLD2, POLR2C, PMPCA, POLR2G, POLR2H, PCNA, PLK1, PHB1
Column: jcav16p2800s1.pdf-11-PCBP1

Genes (30): POLR3H, POLR3F, POLR3A, PRC1, PRIM1, PRELID1, POP5, PSMA4, POLR3C, PPP1R11, PRMT5, POLR3K, PSMA5, PPP1R8, PRPF6, PSMA1, POLR2L, PSMA2, PRPF19, PRPF4, PRELID3B, PRPF31, PSMA3, PPIL2, POLR3B, PRPF38B, PRPF38A, PPWD1, PSMA6, PRPF8
Column: jcav16p2800s1.pdf-12-POLR2I

Genes (30): PSMD12, RABGGTA, PSMB4, PSMD11, PSMB5, PSMC6, PWP2, PUF60, PSMD13, PSMD3, PSMG3, PSMB2, QARS1, PSMB7, PSMC3, PSMD14, PSMB3, PSMC1, PSMB6, PSMD6, PSMC2, PSMC4, PSMD7, PSMD2, PSMB1, PSMC5, PSMD4, PSMD8, PSMD1, RABGGTB
Column: jcav16p2800s1.pdf-13-PSMA7

Genes (30): RBM17, RFC2, RNGTT, RFC3, RPA1, RPA3, RPAIN, RAN, RBM39, RNPS1, RBM25, RBM22, RBMX2, RIOK2, RNPC3, RPAP1, RPA2, RACK1, RBMX, RFC5, RANGAP1, RBBP6, RBX1, RAE1, RBBP4, RCC1, RNF113A, RAD21, RBM14, RBM8A
Column: jcav16p2800s1.pdf-14-RACGAP1

Genes (30): RPL11, RPL37A, RPL23, RPL38, RPL3, RPL30, RPL35A, RPL14, RPL26, RPL31, RPL21, RPL36, RPL24, RPL23A, RPL27, RPL15, RPL12, RPL13A, RPL13, RPL27A, RPL4, RPL32, RPL5, RPL6, RPL19, RPL35, RPL18A, RPL10A, RPL18, RPL37
Column: jcav16p2800s1.pdf-15-RPAP2

Genes (30): RPS2, RPSA, RPS10, RPLP1, RPS8, RPS11, RPS9, RPS3, RPS29, RPL8, RPS15, RPS24, RPS15A, RPS19, RPS4X, RPS13, RPS16, RPS23, RPS6, RRM1, RPS20, RPLP0, RPS27A, RPLP2, RPS12, RPS21, RPS18, RPS25, RPS5, RPS7
Column: jcav16p2800s1.pdf-16-RPL7

Genes (30): SF3B6, SCFD1, SF3B4, RRN3, SEC61G, SGO1, SAP18, SF1, SBNO1, RSL1D1, SAP30BP, SKP1, SF3A2, SEC61A1, SDE2, SEC13, SF3B3, SFPQ, SART1, SF3B5, SBDS, SART3, RUVBL1, SF3B1, SF3B2, RUVBL2, SF3A1, SF3A3, SARS1, SACM1L
Column: jcav16p2800s1.pdf-17-RRM2

Genes (30): SOD1, SPC25, SNRPC, SMG5, SNRNP35, SMG1, SNW1, SMC1A, SNRPD1, SNAPC5, SNRPA1, SMC2, SNRPF, SMC4, SMU1, SPC24, SNAPC4, SON, SNRPD2, SNRPB, SNRNP70, SNRNP27, SMR3B, SNAPC1, SLU7, SPCS2, SNRNP200, SNRNP25, SNU13, SNAPC2
Column: jcav16p2800s1.pdf-18-SLC39A7

Genes (30): TCP1, THOC5, SSRP1, SUPT6H, THOC3, SRSF7, SYMPK, SS18L2, THOC7, THOC2, SRP9, TIMELESS, SSU72, SUPT5H, SRP72, SRSF1, SUPT16H, STX5, SRBD1, TARS1, SRP54, SRSF2, TAF6, THOC1, SRSF3, TIGD1, TICRR, SPOUT1, TANGO6, SRCAP
Column: jcav16p2800s1.pdf-19-SPDL1

Genes (29): TOP2A, UBA1, TOMM40, TUBB, TSR2, TRRAP, UBE2I, UBA2, TTC27, TUBGCP5, TOPBP1, TRAPPC3, TUBGCP2, TRAPPC5, TRMT112, TNPO3, TUBG1, TIPIN, TUBGCP4, U2AF2, TSG101, U2SURP, TONSL, TRAPPC8, TUT1, TUBGCP3, TXNL4A, UBA52, TUBA1B
Column: jcav16p2800s1.pdf-20-TINF2

Genes (30): WDR5, WDR74, WDR75, USP36, WBP11, UPF2, UBR4, WDR70, VCP, VPS28, UTP11, UTP15, VPS25, WDR82, USP5, WDR12, VIRMA, UPF1, VARS1, WDR43, UTP4, UFD1, UBTF, WDR33, URI1, USPL1, WARS1, UTP20, USP39, WDR77
Column: jcav16p2800s1.pdf-21-UBL5

Genes (16): ZBTB11, YJU2, XAB2, ZNF830, YRDC, ZNF207, ZPR1, ZMAT5, ZMAT2, ZBTB35, YKT6, ZNHIT2, ZNF335, XRCC6, XPO1, YARS1
Column: jcav16p2800s1.pdf-22-WEE1

Paper: PMC12244016
